Paper: PMC6156247
Gene lists read by software from the paper's tables and supplementary files (Rummagene). Names were converted to human gene symbols, whatever the organism studied; row order is not kept.

Column: Data_Sheet_1.docx-0-Gene_ID
Caption: (pY + 0) and the hydrophobic pocket (pY-X). C01 (ZINC08344970, structure shown in Figure **S1**)  Click here for additional data file
Genes (636): SERPING1, GCH1, ABTB2, VRK2, BATF3, HLA-DMA, OAF, HLA-DOB, TRIM47, PHLDA1, LYSMD2, RAD9A, CCL5, LGALS8, HRH1, ISG15, PARP10, IRF2BP2, IRF2BPL, RNF122, IL1B, PLEKHA4, NFKB2, LIPG, CCL3L1, DCBLD1, AKIP1, TRIM21, ZNF24, RNF19B, SMOX, ALPK2, SYTL3, TP63, CMTR1, PSTPIP2, SLC11A2, FOSL1, GBP1, SLFN11, NUB1, C1R, PARP9, CXCL2, HLA-DMB, PDP1, ADRB2, NFKBIE, NOD1, RBCK1, CD84, CTTNBP2NL, LYPD5, P2RX7, NUAK2, MAFB, RNF144B, LGALS3BP, IER2, STAT5A, ERAP2, SLC22A4, PLPP3, PLA1A, CAMK2D, EHD4, S1PR3, FOSL2, GLIPR1, NOP16, SLC31A2, DCP1A, IRF2, KIAA1217, SH3TC1, SERPINB2, CLDN1, SBNO2, HERC5, BATF2, C4A, NKX3-1, IFNB1, CD68, P2RX4, ABHD16A, PML, AJAP1, GPR37L1, IFIT1, IL12A, C20orf141, SHFL, IL1A, STAT3, MT1M, CCL2, ASPHD2, STAT1, TRIP10, NLRC5, C19orf12, VEGFA, ARHGAP28, ACOD1, SLC37A1, GUCY1A2, STK10, GMPR, PANX1, CD276, PRMT2IP, SPOCD1, TRIM56, ETV7, NEDD9, MAFF, NIFK, TNFRSF9, JADE2, IL6, XIRP1, FOXP1, PDLIM5, MFSD12, APOBEC3F, SPSB1, RASGRP3, IL15, TRIM16, ISG20, BHLHE40, OAS3, PDCD1LG2, BCL3, BAK1, PKDCC, TAP1, RNF213, TRAFD1, OGFR, TRIM25, LOX, SLC2A6, CD274, FBXO6, GPRC5A, VAPA, PLAAT4, NABP1, DTX3L, SLC41A2, TNFRSF6B, CSRNP1, SP100, ZC3HAV1, CD47, TNFAIP3, CXCL6, RIPOR2, SIK1, TCIM, PSMB8, DDI2, PIM2, KRT16, ETS2, CBR3, BCAR3, TXNIP, DENND2D, RNF24, ANXA2R, RP2, CD74, IRAK2, ZFP36L1, CDC42EP2, ZNF655, SMAD3, TNF, PIK3CD, CA13, SERPINB9, CXorf38, ADAMTS6, IL15RA, TRIM14, BCL10, S100A3, USP15, STOML1, IL7R, ZNF296, PSMB10, POLR3D, MX2, LPAR6, MLLT6, LIF, SAMHD1, GAL, DHX58, GRAMD2B, TMEM158, MAML2, CDCP1, IGFLR1, HLA-G, TDRD7, ATP2B1, PARP12, LY6E, MB21D2, TNFRSF10B, NMI, RBMS1, CITED4, LRIG3, NFIL3, CCL20, ZSWIM4, SAMD8, EPHA2, MMP3, SLC18B1, MMAA, KDM6A, HERC6, OPTN, RSAD2, SPHK1, RNF114, SSTR2, TMEM140, ART3, RHBDF2, IRF9, PDZD2, IDO1, THSD1, MYO1E, DCUN1D3, XBP1, TRIM5, NAMPT, XAF1, NOCT, B4GALT5, ETS1, C1QL2, ARID5A, SOCS3, DENND3, LAMC2, UBE2L6, WARS1, CTRL, C21orf91, ZFP36, SOD2, MT1G, KRT34, SUSD6, TAP2, SERPINE1, RAB43, TIFA, ELF3, NFKBIZ, B3GNT2, RIGI, C1QTNF6, AKAP12, NEDD4L, STARD8, IFI16, BAZ1A, ZC3H12C, LITAF, F3, TLK2, NINJ1, MSX1, HOXD11, TGM2, BID, TNFRSF1B, ANO4, A4GALT, TNFSF13B, PLK3, B4GALT1, LGALS9, NAB1, MAP3K5, PDLIM4, GOLM1, LMBR1L, HLA-DRA, ITPRIP, C1RL, NCOA7, SLC35E4, NFKBIA, BDKRB1, NFKBID, MUC1, ADM, HIVEP1, SLC25A22, SLC39A14, ARL9, SEC14L2, ZNF669, C3AR1, RIPK2, OAS2, PLAUR, EIF2AK2, SLC6A2, MIDN, TMEM171, LACTB, IFITM1, RND3, IFI44L, EDN1, NFATC1, C2CD4B, TNFSF10, FJX1, CCL8, UBD, ELL, CARD16, SOCS1, CEACAM1, PARP14, GPRC5B, MAP2, SAT1, ZMYND15, LAP3, CFLAR, PDE6H, RCAN1, DRAM1, USP18, LAMP3, DENND2B, ADAP1, TICAM1, TEX29, ITPRIPL2, CXCL1, LIMK2, S1PR1, IFFO2, TENT5A, PLAT, MASTL, TCAF2, CHRD, LRRC32, IFIH1, LMO2, CPEB2, TGM1, SLC25A28, DUSP6, SCO2, NRP2, RILP, MT2A, CCNL1, NR2F1, PSMB9, CEBPB, CXCL9, XRN1, SMURF2, OSMR, SLC25A37, LRRC3, CIITA, KLF15, NGF, ABI3, LGMN, WTAP, EHD1, TMEM217, CD7, RAB38, CCND1, DDX60L, NPPB, PTGER4, VCAM1, KLF4, CCL3, GIMAP2, SLC43A3, MLKL, GBP4, DDX60, CD70, BIRC2, OASL, DLEC1, G0S2, VPS9D1, COXFA4L3, TMEM62, PMAIP1, ICAM1, IL18BP, RARRES1, FGF5, TNFAIP2, TNFSF18, PLK2, SLC15A3, NLRP3, SECTM1, MCL1, ZNFX1, PCED1A, STBD1, TRANK1, PHF11, CDC42SE2, ZNF600, HAPLN3, PTPRH, LAYN, THBD, CEBPD, DLL1, SERPINB8, WDR43, SFT2D2, NEURL3, RTP4, LONRF1, IFI35, NFKB1, CASP7, NNMT, CXCL8, CSF2, RHEBL1, IFIT3, OAS1, KCTD14, ADPRH, KLF6, TGIF1, TRAF1, MTMR11, HIVEP2, TYMP, MT1A, ICOSLG, DDO, ADPRS, HIF1A, THBS1, TLR4, DAXX, DNPEP, TRIM26, SLFN12, JAK2, SDC4, B3GALNT1, C6orf132, NOD2, FUT4, SHB, SAMD9L, C3orf52, FAM107A, STARD5, CFAP74, C6orf141, C3orf38, AEN, SH2B3, FAS, IRF7, TIMP3, FGF2, SAMD4A, GABPB1, NOLC1, CD83, KLF10, ARHGAP31, GNB4, TSKU, PAPPA, IL32, EFNA1, SLFN5, HLA-E, KLF9, TGFA, IRF8, IL24, HSH2D, ZNF697, SRFBP1, CD82, RELA, BIRC3, DUSP5, SH3BP2, MAP2K3, FHL3, SP140L, PHLDA2, TMEM233, NT5C3A, SOX7, CCL7, MAP3K8, IFIT5, CD38, TRIB1, SLAMF8, CASP4, TMEM51, IFI6, IFI27, STC1, RRAD, FEM1C, NAV3, IKBKE, GFPT2, IRF1, CDKL1, PIM1, DUSP19, PTPRE, HOXD10, BTN3A3, SOX17, MT1X, ZC3H12A, PHLDB2, EVA1A, APOL1, GBP5, SPRY4, APOBEC3G, TNFRSF14, RNF149, ELF4, TRIM38, SP110, PTX3, IFI30, IER3, C1S, CEMIP, GCLM, GREM1, APOL3, IFIT2, TRIM22, KLF3, MX1, FST, VEGFC, ZEB2, HOXD4, CMPK2, EBI3, SEPTIN4, ACKR3, ACSL5, GRB10, CFB, CXCL10, ADORA2A, CD44, RELB, MEAK7, NR3C1, NAV2, SQOR, L3HYPDH, PDGFB, MYD88, AUTS2, TGFB2, ST3GAL1, OXTR, MMP12, BST2, PLSCR1, HELZ2, GBP3, PSMA2, GBP2, STAT2, APOL6, SLC25A24, TNIP1, IFI44, TNC, UNC93B1, PLEKHF1, FAM241A, LTB, SIX1, CLDN23, NUDCD1, EPSTI1, ESM1, ETV6, EXOC3L4, JUNB, SPATA33, TBKBP1, SAMD9, CCL3L3, ARHGEF11, EDNRA, KRT17, ACSL3, CYP27B1, ALKAL2

Column: fimmu-09-02141.nxml--Gene_id
Caption: STATTIC or STX-0119 resulted in inhibition of IFNγ+LPS induced gene expression of IFIT2, OAS2, CCL**5**  Representative top-25 genes induced by IFNγ+LPS, displaying significant inhibition by all three compoundsCXCL10CCL8UBDCXCL9GBP4GBP5OAS2VCAM1CCL7INDOMMP3IDO1CCL3L3OASLLYPD5LTBMMP12IFI44LLOC730249CD74LOC100129681MX2DLL1C1STNFSF10
Genes (22): GBP5, CXCL10, CCL3L3, LTB, TNFSF10, OASL, IFI44L, LYPD5, UBD, CD74, VCAM1, DLL1, CCL8, IDO1, CXCL9, CCL7, GBP4, MMP3, MMP12, C1S, MX2, OAS2
